Source: Rummagene, which extracts columns of genes from supplementary tables. Genes are given as human symbols even where the study used another organism, and not in the table's order.

Genes (98): ZNF592 EBF1 CEBPZ MAZ CUX1 ARNT ETS1 RFX5 IRF5 REST NR2C2 ZBED1 SIX5 BCL3 YY1 ZNF217 SMAD5 RELB BHLHE40 YBX1 MEF2C SMAD1 HSF1 NFATC3 NR2F1 BCL11A RCOR1 ZZZ3 ZSCAN29 STAT5A ELK1 TCF12 ATF2 IKZF2 E4F1 FOXK2 CREM ZNF143 NRF1 MXI1 E2F8 TBP NFYA ELF1 USF2 BCLAF1 SKIL GABPA EGR1 ZNF24 USF1 IRF4 E2F4 TRIM22 UBTF NR2C1 H2AZ1 SRF NFYB RXRA ZNF687 BACH1 CTCF STAT1 IRF3 PAX8 RUNX3 EP300 MLLT1 ZNF384 PBX3 TCF7 ZBTB40 CBFB ETV6 BMI1 STAT3 GATAD2B ARID3A MEF2A ZEB1 TBX21 NFXL1 MAX MEF2B NFATC1 CEBPB NKRF NFIC JUND KLF5 ESRRA BATF PKNOX1 IKZF1 MAFK ZBTB33 PAX5
Column: 12864_2021_8234_MOESM6_ESM.xlsx-ATAC_Suppl_Table_1-Unnamed_1
Caption: of histone modifications and TFs were also downloaded from ENCODE as bigwig files. The GM**1**  Additional file 6: Suppl. Table 1. Dataset summary. For each HM and TF, its ENCODE accession number, experimental targets and the cell line origin are provided

Paper: PMC8742372
